Paper: PMC12282101
Source: Rummagene, which extracts columns of genes from supplementary tables. Genes are given as human symbols even where the study used another organism, and not in the table's order.

Column: jvi.00502-25-s0001.xlsx-Table_S4_a-HSP90_cell_proteins-Unnamed_6
Genes (1222): A1CF, A2M, AAAS, AAR2, AARS1, AARS2, ABCD3, ABCF2, ABHD15, ABLIM1, ACAA2, ACACA, ACADSB, ACIN1, ACLY, ACOT9, ACSL3, ACTB, ACTG1, ACTL6A, ACTN4, ACTR1A, ACTR2, ACTR3, ADAR, ADH5, ADNP, AFDN, AFG3L2, AFP, AGK, AGL, AGMAT, AGO2, AGO3, AGRN, AHCTF1, AHCY, AHR, AIFM1, AIFM2, AIMP1, AIMP2, AK4, AKAP8, AKAP8L, ALAD, ALDH16A1, ALDH18A1, ALDH2, ALDH3A2, ALDOA, ALG1, ALYREF, ANAPC1, ANKFY1, ANKRD28, ANXA11, ANXA7, AOC3, AP1M1, AP2A1, AP2A2, AP2M1, APEX1, APOB, AQR, ARCN1, ARG1, ARHGEF18, ARHGEF2, ARHGEF7, ARID1A, ARID1B, ARIH2, ARL1, ARMC8, ASCC3, ASH2L, ASL, ASNS, ATAD3A, ATAD3B, ATL2, ATL3, ATP2A2, ATP5F1A, ATP5F1B, ATP5F1C, ATP5PO, ATP6V1A, ATP6V1H, ATXN10, ATXN2, ATXN2L, AZGP1, BABAM2, BAG2, BAG4, BCKDHA, BCKDHB, BCL9L, BCLAF1, BCS1L, BIRC6, BLMH, BRAT1, BUB3, BYSL, BZW2, C1QA, C1QB, C1QBP, C3, C5, C8B, CAD, CALU, CAMK2D, CAMK2G, CAND1, CANX, CAPN1, CAPRIN1, CAPZA3, CARD18, CARM1, CASC3, CASP14, CAT, CBLL1, CCAR1, CCAR2, CCDC86, CCT2, CCT3, CCT4, CCT5, CCT6A, CCT6B, CCT7, CCT8, CD109, CDC37, CDC42, CDC5L, CDH1, CDH2, CDIPT, CDK5RAP1, CDKN2AIP, CECR2, CENPV, CHAMP1, CHD4, CHERP, CHST13, CHTF18, CHTOP, CHUK, CIAO1, CIRBP, CKAP4, CLP1, CLPB, CLPX, CLTC, CLTCL1, CLU, CNBP, CNOT1, CNOT10, CNOT12, CNOT2, CNOT3, CNOT7, CNOT9, CNP, COASY, COG3, COL12A1, COL14A1, COL18A1, COL2A1, COL5A2, COLGALT1, COPA, COPB1, COPB2, COPE, COPG1, COPS2, COPS3, COPS6, CORO2A, COXFA4, CP, CPOX, CPS1, CPSF1, CPSF2, CPSF3, CPSF4, CPSF6, CPSF7, CREBBP, CRNKL1, CRTAP, CS, CSDE1, CSE1L, CSRP1, CSRP2, CSTA, CSTF1, CSTF2, CSTF2T, CSTF3, CTBP1, CTNNA1, CTNNA2, CTNNB1, CTNND1, CTPS1, CTSC, CTSD, CTTN, CUL1, CUL2, CUL9, CWF19L1, CYC1, DAP3, DARS1, DARS2, DAZAP1, DBR1, DBT, DCD, DCXR, DDB1, DDOST, DDX1, DDX17, DDX18, DDX21, DDX28, DDX39A, DDX39B, DDX47, DDX5, DDX6, DERA, DERL1, DHCR24, DHCR7, DHX15, DHX29, DHX30, DHX36, DHX38, DHX9, DIDO1, DIMT1, DIS3, DKC1, DLAT, DMBT1, DMD, DNAJA1, DNAJA2, DNAJA3, DNAJA4, DNAJB1, DNAJB11, DNAJB6, DNAJC10, DNM1L, DNMT1, DNPEP, DOCK7, DPF2, DPM1, DRG1, DSC1, DSG1, DSP, DYNC1H1, DYNC1LI1, EARS2, ECSIT, EDC3, EEA1, EEF1D, EEF1G, EEF2, EFEMP1, EFTUD2, EIF2S1, EIF2S2, EIF3A, EIF3B, EIF3D, EIF3E, EIF3F, EIF3G, EIF3H, EIF3I, EIF3K, EIF3L, EIF3M, EIF4A3, EIF4E2, EIF6, ELAC2, ELAVL1, ELP1, ELP3, EMD, ENO1, EP300, EPPK1, EPRS1, ERAL1, ERLIN1, ERLIN2, ERO1A, ESYT1, ETFA, EWSR1, F13A1, FADS2, FAF2, FAM120A, FAM120B, FARSA, FASN, FASTKD2, FASTKD5, FAU, FBL, FBLL1, FBN1, FBXW2, FECH, FGA, FGB, FGG, FIP1L1, FKBP4, FLAD1, FLII, FLNA, FLNB, FLOT1, FLOT2, FN1, FNDC3B, FOXRED1, FPGS, FRAS1, FTSJ1, FTSJ3, FUBP1, FUBP3, FUS, G3BP1, G3BP2, GADD45GIP1, GAK, GANAB, GAPDH, GART, GATA4, GATAD2A, GCDH, GCN1, GFM2, GFPT1, GIGYF2, GLS, GLUL, GMPPA, GNE, GNL3L, GOLGA2, GOLGB1, GPC3, GRWD1, GTF2I, GTF3C5, GTPBP10, GTPBP4, GYS1, H1-5, H4C1, HACD2, HACD3, HACL2, HADHA, HADHB, HDAC1, HDAC2, HDAC3, HDHD5, HDLBP, HELLS, HELZ, HIC2, HNRNPA0, HNRNPA1, HNRNPA1L3, HNRNPA2B1, HNRNPA3, HNRNPAB, HNRNPC, HNRNPD, HNRNPDL, HNRNPF, HNRNPH1, HNRNPH2, HNRNPH3, HNRNPK, HNRNPL, HNRNPM, HNRNPR, HNRNPU, HNRNPUL1, HP1BP3, HSD17B11, HSD17B4, HSP90AA1, HSP90AB1, HSP90B1, HSPA4, HSPA5, HSPA8, HSPA9, HSPB1, HSPD1, HYOU1, IARS1, IARS2, ICAM1, IDH1, IDH2, IDH3B, IDH3G, IGF2BP1, IGF2BP2, IGF2BP3, ILF2, ILF3, ILK, IMMT, IMPDH2, INTS11, INTS6, IPO5, IPO7, IPO9, IQGAP1, IQGAP2, IQSEC1, ITIH2, ITPR2, JAK1, JUP, KARS1, KATNAL2, KCMF1, KCTD3, KDM1A, KDM2A, KHDRBS1, KHSRP, KIAA1217, KLHL12, KMT2D, KPLCE, KPNA1, KPNA2, KPNA3, KPNA4, KPNA6, KPNB1, KPRP, KRT18, KRT19, KRT6B, KTN1, LAMA5, LAMB1, LAMB2, LAMC1, LARP1, LARP4, LARP4B, LARP7, LARS1, LASP1, LATS1, LBR, LCORL, LDB1, LGALS3, LGALS8, LIMA1, LIMS1, LIN28B, LMAN1, LMNA, LMNB1, LMO4, LMO7, LOX, LPGAT1, LPP, LRP1, LRP2, LRPPRC, LRRC59, LSM14A, LTV1, LUC7L3, LYAR, LYZ, MAEA, MAN2A1, MAPKAP1, MARS2, MAT2A, MATR3, MBD3, MCAT, MCCC1, MCCC2, MCM2, MCM3, MCM4, MCM5, MCM6, MCM7, MDH1, MDH2, MED1, MED14, MED15, MED16, MED17, MED23, MED24, MGAT1, MGST3, MIA2, MIOS, MLF2, MMP2, MOGS, MOV10, MRI1, MRPL1, MRPL10, MRPL11, MRPL15, MRPL19, MRPL21, MRPL3, MRPL37, MRPL38, MRPL39, MRPL4, MRPL40, MRPL43, MRPL44, MRPL9, MRPS10, MRPS15, MRPS16, MRPS18B, MRPS2, MRPS22, MRPS23, MRPS25, MRPS26, MRPS27, MRPS28, MRPS30, MRPS31, MRPS34, MRPS35, MRPS5, MRPS6, MRPS7, MRPS9, MRTO4, MSH2, MSH6, MSI1, MSI2, MTA2, MTCH2, MTERF3, MTG1, MTHFD1L, MTMR3, MTO1, MTREX, MTTP, MYBBP1A, MYH10, MYH9, MYO1B, MYO1C, MYO1D, NACA, NAP1L1, NARS1, NCBP1, NCCRP1, NCLN, NCOA2, NCOA3, NCOA5, NCOA6, NCOR1, NDUFA10, NDUFA13, NDUFA5, NDUFA9, NDUFS1, NDUFS2, NDUFS3, NDUFS7, NDUFV1, NDUFV2, NES, NEU1, NGDN, NID1, NIPSNAP1, NIPSNAP2, NKRF, NME4, NOA1, NONO, NOP2, NOP56, NOP58, NOTCH2, NPLOC4, NPM1, NSUN2, NT5DC2, NUBPL, NUCLEOLIN, NUDT16L1, NUDT21, NUP107, NUP133, NUP153, NUP155, NUP160, NUP188, NUP210, NUP214, NUP37, NUP42, NUP62, NUP88, NUP93, NUP98, NXF1, OGDH, OLA1, OMD, OPLAH, OPTN, OSBPL11, OSBPL8, OSBPL9, OXA1L, P3H1, P4HA1, P4HB, PA2G4, PABPC1, PABPC4, PABPN1, PAIP1, PAK4, PAN2, PAPSS1, PAPSS2, PARD3, PARP1, PATL1, PAXIP1, PBXIP1, PC, PCBP1, PCF11, PCK2, PCMT1, PCNA, PCSK9, PDCD6, PDF, PDIA4, PDIA6, PDLIM5, PDLIM7, PDPR, PEF1, PEG10, PELP1, PEX13, PFKL, PFN1, PGAM5, PGD, PGK1, PHB1, PHB2, PHGDH, PHKA2, PHKB, PHKG2, PIGK, PIGN, PIGS, PIP5K1A, PISD, PKM, PKP4, PLAA, PLBD2, PLEC, PLEKHA5, PLOD1, PLOD2, PLOD3, PNN, POF1B, POLD1, POLDIP2, POLG, POLR1A, POLR1B, POLR2A, POLR2B, POLR2C, POLR2D, POLR2E, POLR2G, POLR2H, POLR2I, POLR3A, POLR3B, POLRMT, POP1, PPA1, PPOX, PPP1CA, PPP1R7, PPP2R5D, PPP6R2, PPP6R3, PRDX1, PRDX2, PRDX3, PRDX4, PRKAG1, PRKCI, PRKD1, PRKDC, PRKRA, PRMT1, PRMT3, PRMT5, PRPF19, PRPF3, PRPF4, PRPF40A, PRPF6, PRPF8, PRR12, PRRC2A, PRRC2B, PSAT1, PSMB2, PSMC2, PSMC3, PSMC4, PSMC5, PSMD1, PSMD11, PSMD12, PSMD2, PSMD3, PSMD5, PSMD6, PSPC1, PTBP1, PTCD3, PTDSS1, PTH2R, PTPN23, PUF60, PUM1, PUM2, PUM3, PURA, PXN, PYCR1, PYCR2, PYGB, QPCTL, QSOX1, RACK1, RAD50, RAE1, RALY, RAN, RANBP2, RANGAP1, RARS1, RARS2, RBBP5, RBM12, RBM14, RBM17, RBM22, RBM25, RBM3, RBM39, RBM44, RBM45, RBM6, RBM7, RBMS1, RBMX, RBMXL1, RCC2, RCN1, RCN2, RDH11, RELN, RMI1, RNMT, RO60, ROBO4, ROCK1, RPA1, RPA2, RPA3, RPL10A, RPL11, RPL12, RPL13, RPL14, RPL15, RPL18, RPL18A, RPL19, RPL21, RPL22, RPL23, RPL23A, RPL24, RPL26, RPL26L1, RPL27, RPL27A, RPL28, RPL29, RPL3, RPL30, RPL31, RPL32, RPL34, RPL35, RPL35A, RPL36, RPL37A, RPL38, RPL4, RPL5, RPL6, RPL7, RPL7A, RPL8, RPL9, RPLP1, RPLP2, RPN1, RPN2, RPS11, RPS12, RPS13, RPS14, RPS15, RPS15A, RPS16, RPS17, RPS18, RPS19, RPS2, RPS20, RPS21, RPS23, RPS24, RPS25, RPS27, RPS27L, RPS28, RPS29, RPS3, RPS3A, RPS4X, RPS5, RPS6, RPS6KA3, RPS7, RPS8, RPS9, RPSA, RPTOR, RPUSD3, RRP12, RSL1D1, RSU1, RTCA, RTCB, RTRAF, RUVBL1, RUVBL2, S100A8, S100A9, SACK1H, SACM1L, SAE1, SAFB, SAFB2, SAP18, SARDH, SART3, SBSN, SCAF11, SCAF4, SCAF8, SCD, SCFD1, SCYL1, SCYL2, SDCBP, SDF2, SDF2L1, SDHA, SEC13, SEC16A, SEC23A, SEC23B, SEC23IP, SEC24A, SEC24B, SEC24C, SEC24D, SEC31A, SEPTIN2, SEPTIN9, SERBP1, SERPINB12, SERPINH1, SF1, SF3A1, SF3A2, SF3A3, SF3B1, SF3B2, SF3B3, SF3B4, SFPQ, SFXN1, SHKBP1, SHMT2, SIK3, SKIC2, SKP2, SLC16A1, SLC1A5, SLC25A1, SLC25A10, SLC25A11, SLC25A13, SLC25A20, SLC25A3, SLC25A5, SLC3A2, SLIT2, SLTM, SMAD4, SMARCA1, SMARCA2, SMARCA4, SMARCA5, SMARCB1, SMARCC1, SMARCC2, SMARCD1, SMARCD2, SMARCD3, SMARCE1, SMC1A, SMC3, SMCHD1, SMG7, SND1, SNRNP200, SNRNP70, SNRPA, SNRPA1, SNRPB2, SNRPC, SNRPD1, SNRPD2, SNRPD3, SNRPE, SNRPF, SNTB1, SNTB2, SNW1, SNX9, SOCS4, SON, SPRR4, SPTAN1, SPTBN1, SPTBN2, SPTLC3, SQSTM1, SRM, SRP14, SRP68, SRRT, SRSF1, SRSF10, SRSF3, SRSF5, SRSF6, SRSF7, SRSF9, SS18, SSB, SSBP1, SSBP3, SSR1, SSR4, SSRP1, STAT1, STAU1, STAU2, STOML2, STRAP, STRBP, STRN3, STT3A, STT3B, SUCLG1, SUGP2, SUGT1, SUN2, SUPT16H, SUPT5H, SUPT6H, SURF4, SYMPK, SYNCRIP, TAF15, TARS1, TARS2, TBK1, TBL1X, TBL1XR1, TBL1Y, TBL2, TBP, TCAF1, TCF20, TCP1, TECR, TES, TEX10, TFB2M, TFG, TFRC, TGM1, TGM2, TGM3, THBS4, THOC2, THOC6, THRAP3, THUMPD3, TIA1, TIAL1, TIMM44, TIMM50, TJP1, TJP2, TKT, TMEM33, TMEM97, TNRC6B, TNRC6C, TOE1, TOMM40, TOP2A, TOP2B, TPI1, TPP2, TRA2A, TRA2B, TRAF2, TRIM25, TRIM28, TRIM32, TRIM33, TRIM71, TRIP6, TRMT10C, TRUB2, TSFM, TSLIG3A, TSLIG3B, TSR1, TUBA1C, TUBB, TUBB2A, TUBB2B, TUBB3, TUBB4A, TUBB4B, TUBB6, TUBB8, TUFM, TXNDC5, U2AF2, U2SURP, UBA52, UBAP2, UBAP2L, UBR4, UBR5, UFD1, UFL1, UGGT1, UGP2, UPF1, UQCRC1, UQCRC2, USP15, USP39, USP5, USP7, USP9X, UTRN, VARS1, VCP, VDAC1, VDAC2, VDAC3, VIL1, VIM, VPS16, VPS35, VTN, VWA8, WDR1, WDR11, WDR26, WDR33, WDR5, WDR6, XPNPEP3, XPO1, XPOT, XRCC5, XRCC6, XRN2, XTBD1, YARS1, YARS2, YBX1, YBX3, YLPM1, YME1L1, YTHDF2, YTHDF3, YWHAB, YWHAE, YWHAG, YWHAQ, YWHAZ, ZBTB10, ZBTB21, ZC3H14, ZC3H18, ZC3H4, ZC3H7B, ZC3HAV1, ZCCHC3, ZCCHC8, ZFR, ZMIZ1, ZMYM2, ZMYM3, ZNF207, ZNF217, ZNF326, ZNF638, ZNF787
